Gene lists read by software from the paper's tables and supplementary files (Rummagene). Names were converted to human gene symbols, whatever the organism studied; row order is not kept.

Genes (27): AQR JARID2 NANOG SF1 IGF2BP1 SALL4 FOXA2 NR5A2 FGF4 ASH2L TDRD7 NR6A1 SOX2 PHC1 BRCA1 FBXO15 UTF1 WWP2 PHC3 PHB1 MEF2A SPP1 PARP1 FOXA1 REST SH3GLB1 KDM5B
Column: mmc5.xls-Oct4_pathways-Symbol
Caption: Table S4. GO Analysis of Functions, Networks, and Pathways for ICM OutgrowthGO analysis results of functions, networks, and pathways for (1) Refseq transcripts with FC(ESC/ICM) > 4 or FC (ESC/ICM) < 0.25, p < 0.01; (2) Refseq transcripts with FC[Day 5-Oct4+/Day5-Oct4−]>4 or FC[Day5-Oct4+/Day5-Oct4−]<0.25, p<0.01); (3) splicing variances with FC[ESC/ICM, junctions]>2 or FC[ESC/ICM, junctions]<0.5, p<0.01; (4) genes involved in Oct4 pathways; and (5) genes involved in stem cell pluripotency pathways using Ingenuity systems software (http://www.ingenuity.com); (6) Expression changes of 114 epigenetic regulators between ICM and ESCs

Genes (44): SMAD1 PDGFRA FZD10 FZD6 WNT11 FZD3 FZD8 POU5F1 DVL1 SPHK1 FGFR1 PDGFB WNT9A SOX2 CRIPTO BMP4 NODAL SMAD3 WNT6 FGFR4 FZD9 FZD1 LEFTY2 FGFR3 NTRK1 FZD5 BMP1 NANOG PIK3CD BMP6 WNT2B BMP8A WNT4 SMAD6 BMPR2 TCF7 BMP2 S1PR1 SMAD7 PIK3C2A TGFBR2 NOG FGF4 PIK3R1
Column: mmc5.xls-Stem-cell_pathways-Symbol

Paper: PMC2954317
